Source: Rummagene, which extracts columns of genes from supplementary tables. Genes are given as human symbols even where the study used another organism, and not in the table's order.

Genes (18): B3GAT1, CCR7, CD27, CD4, CD69, CD8A, CTLA4, CXCR3, FAS, HAVCR2, IL2, IL7R, KLRG1, LAG3, LAMP1, SELL, TIGIT, TNFRSF9
Column: ADVS-13-e10288-s002.docx-3-Specificity; ADVS-13-e10288-s001.xlsx-TableS4-Table_S4_Antibody_information

Paper: PMC12904015
